Paper: PMC7109688
Source: Rummagene, which extracts columns of genes from supplementary tables. Genes are given as human symbols even where the study used another organism, and not in the table's order.

Column: 19426supplementary_file_gmz158.doc-2-Gene_name
Genes (12): IL17C CSF2 CCL20 IL6 MMP10 LIF IL12B CXCL8 CSF3 PPBP IFI6 MX1

Column: 19426supplementary_file_gmz158.doc-3-Gene_name
Genes (7): IFIT5 IFI6 IRF1 OASL MX1 SERPINB1 CMPK2

Column: 19426supplementary_file_gmz158.doc-4-Gene_name
Genes (11): MX1 IFI6 CMPK2 OASL CSF3 CCL20 RSAD2 IL12B IL6 IFIT5 IL17C

Column: 19426supplementary_file_gmz158.doc-5-Gene_name
Genes (7): CCL1 MX1 RSAD2 OLFML1 PLAC8L1 CCL19 IFI6
